Paper: PMC3013027
Source: Rummagene, which extracts columns of genes from supplementary tables. Genes are given as human symbols even where the study used another organism, and not in the table's order.

Column: supp_M110.154732_jbc.M110.154732-1.xls-S1C-supplemental_Data_S1C
Caption: supplemental Table S1 (.doc, 54 KB)
Genes (1070): A1CF AAR2 AATF ABCD3 ACIN1 ACSL3 ACTA2 ACTB ACTBL2 ACTL6A ACTN1 ACTR5 ACTR8 ADAR ADD1 ADNP AFP AGRN AHCTF1 AHSA1 AIMP1 AK3 AKAP8 ALB ALDH18A1 ALYREF ANAPC1 ANAPC4 ANAPC7 ANKHD1 ANKRD11 ANKRD17 ANLN AP1G1 AP2A1 AP2A2 AP2B1 AP2M1 APC API5 AQR ARCN1 ARF1 ARFGAP2 ARFGEF2 ARHGAP11A ARID5B ARL1 ASCC2 ASF1A ASH2L ASXL2 ATP2A2 ATP5F1A ATXN10 ATXN2 AURKA AURKB BABAM2 BACC1 BAG2 BAIAP2 BANF1 BAP1 BAZ1A BAZ1B BCAS2 BCCIP BCLAF1 BLK BMI1 BPTF BRD8 BUB3 C19orf47 C19orf53 C1QB C1orf174 C3 C5orf24 CABIN1 CALU CAMSAP2 CAPRIN1 CARD9 CASP10 CBLL1 CBX1 CBX3 CBX4 CBX8 CCDC137 CCDC138 CCDC59 CCNH CCNK CCNT1 CCNT2 CCSER2 CCT2 CCT3 CCT5 CCT6A CCT7 CD2BP2 CDC42EP1 CDC5L CDC73 CDCA5 CDK12 CDK13 CDK2AP1 CDKL3 CDKN2AIP CEBPG CENPT CEP170 CETN2 CFAP97 CHCHD1 CHD3 CHD4 CHD8 CHERP CHMP2B CHST6 CIRBP CIT CKAP2 CKAP2L CKAP5 CLASP1 CLASP2 CLINT1 CLK3 CMAS CNKSR3 CNN2 CNOT1 CNOT7 CNP COBL COL18A1 COPA COPB1 COPB2 COPE COPG1 COPG2 CPSF1 CPSF2 CPSF6 CPSF7 CREBBP CRIPT CRTAP CRTC2 CRTC3 CSNK2A1 CSNK2B CSTF3 CTNNB1 CTNND1 CTR9 CYTH1 DAPK3 DCAF13 DCAF7 DCD DCDC2 DDB1 DDX1 DDX17 DDX18 DDX19A DDX21 DDX23 DDX28 DDX31 DDX39A DDX3X DDX3Y DDX46 DDX47 DDX49 DDX5 DDX50 DDX52 DDX54 DDX55 DDX6 DES DGCR8 DHX15 DHX29 DHX30 DHX37 DHX8 DHX9 DIDO1 DIMT1 DIS3L DLX1 DLX6 DMAP1 DNAJA1 DNAJA2 DNAJA3 DNAJB1 DNAJC10 DNAJC8 DNM1L DNM2 DNTTIP1 DOCK7 DONSON DPY30 DR1 DRG1 DROSHA DSG1 DSP DUSP11 DUSP9 DYNLL1 DYNLL2 E2F6 ECPAS ECT2 EDC4 EEF1A1 EEF1E1 EFTUD2 EHMT1 EIF2A EIF2AK2 EIF2S1 EIF2S3 EIF3A EIF3C EIF3L EIF4A1 EIF4A3 EIF4E2 EIF4G1 EIF6 ELAVL1 ELOA EMSY EP300 EP400 EPB41L2 EPC2 EPRS1 ERC1 ERC2 ERCC2 ERCC3 ERCC4 ERH ESF1 EWSR1 EXOSC1 EXOSC10 EXOSC2 EXOSC3 EXOSC4 EXOSC5 EXOSC6 EXOSC7 EXOSC8 EXOSC9 FARSA FASN FBL FCGR1A FERMT2 FGB FGG FILIP1L FIP1L1 FLG2 FN1 FOXA2 FOXK1 FOXQ1 FOXRED1 FSAF1 FTCD FTSJ3 FUBP3 FUS FXR1 G3BP1 G3BP2 GAPDH GATA4 GATAD1 GATAD2A GCDH GCN1 GFAP GGH GIGYF2 GLG1 GLUD1 GNL2 GNL3 GNL3L GPATCH8 GPBP1L1 GPC3 GRB7 GTF2H1 GTF2H2C GTF2H3 GTF2H4 GTF3C1 GTF3C2 GTF3C3 GTF3C4 GTF3C5 GTPBP4 GTSE1 GUCD1 GUF1 H1-1 H1-2 H2AC1 H2AC4 H2AC7 H2AZ2 H2BC3 H4C13 HADHA HARS2 HASPIN HCFC1 HDAC1 HDAC2 HDAC3 HEATR1 HIPK1 HIRA HMG20A HMGA1 HMGA2 HMGXB4 HNF4A HNF4G HNRNPA0 HNRNPA1 HNRNPA1L2 HNRNPA2B1 HNRNPA3 HNRNPAB HNRNPC HNRNPCL1 HNRNPD HNRNPDL HNRNPF HNRNPH1 HNRNPK HNRNPL HNRNPLL HNRNPM HNRNPR HNRNPU HNRNPUL1 HRNR HS2ST1 HSD17B11 HSD17B4 HSDL2 HSP90AA1 HSP90AB1 HSP90B1 HSPA1A HSPA1L HSPA2 HSPA5 HSPA8 HSPA9 HSPD1 IGF2BP1 IGF2BP2 IK ILF2 ILF3 IMP4 INAVA ING3 INO80 INO80B INO80C INO80D INO80E INTS1 INTS13 INTS14 INTS2 INTS3 INTS4 INTS9 IPO4 IQGAP1 IQGAP2 IQSEC1 IRF2BP2 IWS1 JMJD1C JUP KANK1 KANSL1 KANSL3 KARS1 KAT2A KAT5 KDM1A KDM1B KDM5A KDM6A KHDRBS1 KIF14 KIF18A KIF18B KIF20A KIF20B KIFC1 KIFC3 KLF12 KLF3 KMT2A KMT2C KNDC1 KPNA2 KPNA6 KPNB1 KRT1 KRT10 KRT14 KRT16 KRT17 KRT18 KRT19 KRT2 KRT5 KRT6A KRT71 KRT75 KRT78 KRT8 KRT9 KSR1 L3MBTL3 LARP1 LARP4 LARP4B LAS1L LIG3 LIN37 LIN54 LIN9 LLPH LMNA LMO7 LONP2 LRIF1 LRPPRC LSM12 LSM14B LSM2 LSM8 LUC7L2 LUC7L3 LYAR LYZ MAGED2 MAP3K7 MAP4 MAP7D2 MARK2 MATR3 MBD2 MBD3 MBIP MCM10 MCRS1 MDC1 MDN1 MEAF6 MED1 MED12 MED13 MED14 MED16 MED24 MED4 MGA MIDEAS MKI67 MLLT10 MMS19 MNAT1 MORF4L1 MOV10 MPG MPLKIP MRE11 MRGBP MRM1 MRPL14 MRPL32 MSL1 MSL3 MSX1 MTA1 MTA2 MTA3 MTPAP MTREX MTUS1 MYBBP1A MYBL2 MYPOP NAT10 NAV2 NCAPD3 NCBP1 NCOA6 NCOR1 NDE1 NELFA NEU4 NF1 NFRKB NHSL1 NIPBL NKD1 NMNAT1 NOC4L NOL11 NOL6 NOL7 NOL9 NOLC1 NOM1 NONO NOP14 NOP16 NOP53 NOP56 NOP58 NOP9 NOS1AP NPM1 NPM3 NRIP1 NSMCE2 NSUN5 NTHL1 NTPCR NUCLEOLIN NUDT21 NUFIP2 NUMA1 NUP153 NUP50 NUSAP1 OGT OTX1 P4HA1 P4HB PABPC1 PABPC4 PABPN1 PAK1IP1 PARP1 PARVA PATZ1 PAXIP1 PBRM1 PCBP1 PCBP2 PCID2 PDCD11 PDIA6 PDIK1L PDS5A PDZD11 PEG10 PEG3 PELP1 PFKL PHC2 PHF10 PHF12 PHF14 PHF2 PHF3 PHF5A PHF8 PHGDH PHLDB1 PHLDB2 PI4KA PIAS1 PKP2 PKP3 PKP4 PLEKHA1 PLEKHA4 PLEKHA5 PLRG1 POGZ POLDIP3 POLR1A POLR1B POLR1C POLR1E POLR1F POLR1H POLR2E POLR2H POLR3A POLRMT POM121 POP1 PPFIBP2 PPHLN1 PPP1CA PPP1R10 PRC1 PRDM16 PRDM6 PRKDC PRKRA PROX1 PRP4K PRPF19 PRPF3 PRPF31 PRPF40A PRPF6 PRPF8 PRR11 PRRC2A PRRC2B PRRC2C PRSS3 PSMC4 PSPC1 PSRC1 PTBP1 PTBP2 PTOV1 PUF60 PYM1 RAB10 RAB1A RAB7A RACGAP1 RACK1 RAD50 RAI1 RALGAPA1 RALGAPB RALY RALYL RAN RANBP2 RANGAP1 RARS1 RAVER1 RBBP4 RBBP5 RBBP7 RBFA RBIS RBM10 RBM14 RBM15 RBM17 RBM25 RBM26 RBM27 RBM33 RBM39 RBM4 RBM5 RBM6 RBMX RBMXL3 RCC1 RCN2 RCOR1 RELL1 RFC1 RFC2 RFC3 RFC4 RFC5 RIF1 RING1 RIOX1 RIOX2 RMDN1 RNF169 RNF2 RNPS1 RPA1 RPA2 RPL10 RPL10A RPL10L RPL11 RPL12 RPL13 RPL13A RPL14 RPL15 RPL17 RPL18 RPL18A RPL19 RPL21 RPL22 RPL22L1 RPL23 RPL23A RPL24 RPL26 RPL26L1 RPL27 RPL27A RPL28 RPL29 RPL3 RPL30 RPL31 RPL32 RPL34 RPL35 RPL35A RPL36AL RPL37A RPL38 RPL3L RPL4 RPL5 RPL6 RPL7 RPL7A RPL7L1 RPL8 RPL9 RPLP0 RPLP1 RPLP2 RPS10 RPS11 RPS12 RPS13 RPS14 RPS15 RPS15A RPS16 RPS17 RPS18 RPS19 RPS19BP1 RPS2 RPS20 RPS21 RPS23 RPS24 RPS25 RPS26 RPS27 RPS27A RPS27L RPS28 RPS29 RPS3 RPS3A RPS4X RPS4Y1 RPS4Y2 RPS5 RPS6 RPS7 RPS8 RPS9 RPSA RRBP1 RREB1 RRP12 RRP1B RRP36 RRS1 RSL1D1 RSL24D1 RTCB RTKN RTRAF RUVBL1 RUVBL2 S100A9 SACK1G SAFB SAFB2 SAP18 SARNP SART1 SCAF11 SCAF4 SCAF8 SCOC SDAD1 SEC23A SENP2 SENP3 SENP6 SEPTIN10 SEPTIN11 SEPTIN6 SEPTIN7 SEPTIN8 SEPTIN9 SERBP1 SERPINH1 SF1 SF3A1 SF3A3 SF3B1 SF3B2 SF3B3 SF3B4 SFPQ SGF29 SH2D4B SHTN1 SIN3A SIN3B SINHCAF SKI SKIC8 SKIL SKP1 SLAIN2 SLF2 SLX9 SMAD4 SMARCA1 SMARCA5 SMARCAD1 SMARCC1 SMARCC2 SMARCE1 SMC1A SMC3 SMCHD1 SMN1 SMPDL3A SMU1 SNRNP200 SNRNP35 SNRNP40 SNRNP70 SNRPA SNRPA1 SNRPB SNRPB2 SNRPC SNRPD1 SNRPD2 SNRPD3 SNRPF SNU13 SNW1 SORBS3 SP2 SP5 SPATS2L SPEN SPTAN1 SPTBN1 SPTY2D1 SRBD1 SRP14 SRP68 SRP72 SRP9 SRRM1 SRRM2 SRRT SRSF1 SRSF10 SRSF11 SRSF3 SRSF6 SRSF7 SSB SSBP1 SSRP1 STAG2 STARD3 STAU1 STK35 STK39 STRBP SUB1 SUGP2 SULT1A1 SUPT16H SUPT20H SUPT3H SUPT7L SURF4 SYMPK SYNCRIP TAB2 TADA1 TADA2A TADA2B TADA3 TAF10 TAF15 TAF5L TAF6L TAF9 TARDBP TBL1XR1 TCAF1 TCF20 TCF7L2 TCIM TCOF1 TCP1 TDRD1 TENT2 TENT4A TERF2IP TEX10 TF TFAM TFAP4 TFCP2 TFG TFPT TGM2 THAP11 THOC1 THOC2 THOC3 THOC6 THRAP3 TIMM13 TIMM44 TIMM8A TJP1 TJP2 TLN1 TMA16 TMEM214 TMPO TOP1 TOP2A TOP2B TP53INP1 TPX2 TRA2B TRAIP TRAP1 TRIM21 TRIM25 TRIM28 TRIM33 TRIM56 TRIM71 TRIP12 TRMT1L TROAP TRRAP TSLIG3A TSPYL1 TUBA1A TUBA1B TUBA1C TUBB TUBB1 TUBB2A TUBB3 TUBB4B TUBB6 U2AF1 U2AF2 U2SURP UBA52 UBAP2 UBAP2L UBB UBE2N UBN1 UBN2 UBP1 UBR5 UBTF UCHL5 UIMC1 UPF1 USP10 USP39 USP43 USP6NL UTP14A UTRN UXS1 VAPA VEZF1 VIRMA VPS53 VRK3 WASHC4 WDR12 WDR18 WDR5 WDR75 WDR82 WIZ WRN WTAP XPC XPO1 XRCC1 XRCC5 XRCC6 XRN1 XRN2 YBX1 YBX3 YEATS2 YEATS4 YLPM1 YWHAG ZBTB35 ZBTB5 ZC3H11A ZC3H13 ZC3H4 ZFR ZGPAT ZKSCAN1 ZMYM3 ZNF217 ZNF219 ZNF24 ZNF281 ZNF318 ZNF326 ZNF362 ZNF444 ZNF512B ZNF580 ZNF593 ZNF598 ZNF638 ZNF687 ZNF696 ZNF768
